Paper: PMC4459100
Source: Rummagene, which extracts columns of genes from supplementary tables. Genes are given as human symbols even where the study used another organism, and not in the table's order.

Column: fimmu-06-00272.pdf-6-MIF
Genes (7): PLD4, TNFAIP3, TLR2, IRF7, CD226, MMP12, ITGAM
